Source: Rummagene, which extracts columns of genes from supplementary tables. Genes are given as human symbols even where the study used another organism, and not in the table's order.

Genes (7): ABCG5, CD24, PROM1, CD34, THY1, CD44, ABCG2
Column: 978-1-4614-9326-6_Chapter_5.nxml--Marker
Caption: population (SP) activity and the assessment of aldehyde dehydrogenase (ALDH) activity (Keysar and Jimeno 20**1**)  Markers for Cancer Stem Cells. (Adapted from Woodward and Sulman 2008; Keysar and Jimeno 2010; Clevers 2011; Hu and Fu 2012; Sachlos et al. 2012 and other references cited in text)CD24CD34CD44CD90CD133CD326ABCG2ABCG5ALDHDR

Paper: PMC7122321
